Source: Rummagene, which extracts columns of genes from supplementary tables. Genes are given as human symbols even where the study used another organism, and not in the table's order.

Genes (5): GSTK1 KEAP1 PRDX2 PRDX3 SLC36A1
Column: v1.xml-Table_2-Webtool

Paper: PMC5940524
